Paper: PMC8149236
Gene lists read by software from the paper's tables and supplementary files (Rummagene). Names were converted to human gene symbols, whatever the organism studied; row order is not kept.

Column: CIN2021-6628889.nxml--SR
Caption: of WE-PSO in our study. A list of such functions can be found in **Table 1**  Standard objective functions and their optimalF1F2F3F4F5F6F7F8F9F10F11F12F13F14F15
Genes (10): F2, F9, F8, F10, ATP5PF, F11, F3, F7, F5, F12
